Paper: PMC8617564
Gene lists read by software from the paper's tables and supplementary files (Rummagene). Names were converted to human gene symbols, whatever the organism studied; row order is not kept.

Column: DM2021-1571421.nxml--Genes
Caption: Cox regression analyses, 14 mRNAsi-associated genes were distinctly correlated to prognosis of OSCC patients (**Table 1**)  Univariate Cox regression analysis identifies prognostic mRNAsi-associated DEGs in OSCCFMODH2AFZKPNA2CCDC92AQP1GAS1NPM3CCL22TSPAN11CLEC3BTWIST2CCR7TPSAB1IGLV2-14
Genes (13): CCL22, TSPAN11, FMOD, AQP1, TWIST2, TPSAB1, NPM3, GAS1, KPNA2, H2AZ1, CLEC3B, CCR7, CCDC92
